Paper: PMC10647376
Gene lists read by software from the paper's tables and supplementary files (Rummagene). Names were converted to human gene symbols, whatever the organism studied; row order is not kept.

Column: ijms-24-15653.nxml--Surface_Protein
Caption: towards the search of therapeutic targets for their removal and reduction of inflammatory activity (**Table 1**)  Surface molecules expression biomarker variation upon senescenceCD28CD27CD57KLRG1TIGITCD148/DEP1/PTPRJB2MG/B2MCD264/TNFRSF10D/TRAILR4CD36ICAM-1MDA-VimentinCD26 (DPP4)NOTCH1NOTCH3SCAMP4NKG2DULBP2 (MICA/B)uPARCD30L (CD153)
Genes (11): B3GAT1, CD27, CD28, CD36, ICAM1, KLRG1, KLRK1, NOTCH1, NOTCH3, SCAMP4, TIGIT
